Paper: PMC10920842
Gene lists read by software from the paper's tables and supplementary files (Rummagene). Names were converted to human gene symbols, whatever the organism studied; row order is not kept.

Column: ijmsv21p0664.nxml-Table_1-Gene
Genes (5): ALKBH5, FTO, GAPDH, METTL14, METTL3
